Paper: PMC10052850 (part 3 of 3)
Gene lists read by software from the paper's tables and supplementary files (Rummagene). Names were converted to human gene symbols, whatever the organism studied; row order is not kept.

Column: mmc3.xlsx-bulk_RNA-seq-gene_id
Caption: Supplementary Table 3
Genes (453): CCDC57 ITGB6 RRAS NRIP3 CDC20B RPS6KA5 DNAH5 GALNT10 ZNF214 CERS4 ARHGAP40 RSPH10B ANKMY1 CEP95 WDR54 CD38 TRPM4 ABCD2 SLC52A2 OSBPL6 ATG9B GPR83 PEA15 SPATA7 TAFA2 SYNE1 GJB7 CTSE RHPN1 DRC8 XK LRRC37B VAT1 KIF6 PSD MAD2L1 TIMP1 MYO1C LIMK1 EFCAB7 GRB10 TUSC3 TESK1 TMEM107 PGBD4 KLK7 BBS12 FBXO11 FBXW9 BAG2 NBEA MXD1 AZU1 PKIG HSPH1 RRAD DMKN IFT27 TMBIM1 RPGRIP1L CAP2 IFT70A GPR135 NEK6 CLBA1 DNAL1 TMC6 KIF1C ARL13B IPO11 TRIB3 UBAC1 CA2 DALRD3 MT3 MZF1 ERGIC1 CYP39A1 ERCC6L FAM227B KLHDC9 STX2 CCP110 C5AR1 WFDC6 ADGRA1 LRRC23 EPHA4 MUC12 FAM8A1 CCRL2 ITPRIPL2 TUBA4A ACBD7 CXorf58 KCNH3 C5 SEMA3B PPP1R16A A4GALT LIN9 LDLRAD3 IL33 INTU HEATR5A MOBP FBXW10 TBC1D8 BACE2 LY6G5C JHY CCDC69 BCAT1 MOAP1 EPPIN TSGA10 VPS37B KIF3A CHST9 SLC66A1 CATSPERT CDS1 PCSK6 WRAP53 ANKRD42 CYP1B1 LPAR3 RNPEPL1 TTC21B ZFP3 LGSN GRIK2 RBKS PROS1 FUT3 STXBP4 CAMTA2 MARVELD3 C1QTNF1 SH3RF2 GSTA1 H2AC8 LRWD1 PARM1 PRSS8 LYRM7 ID3 TCTN1 CRACDL IFT172 CERKL E2F5 MAFF NPHP1 TTC9B EFCAB5 CLGN ZNF491 THNSL1 FUZ TMEM231 MCAT SUSD2 IRX3 RASGEF1B IFT57 AKR1C4 PACRGL LXN AK4 ITGA5 LY6H RUNX2 SMPD2 LOXL4 B9D2 ANTKMT P2RX4 IQCH SHROOM1 HES4 RFC3 DYNC2H1 PRDM1 ERO1A RFX2 RASL11B NUDC NAT14 DNAAF4 ANKZF1 NPDC1 RASSF2 LDLR POLI SAXO6 DTX3 PPOX COMP RGS17 IFT54 NSMF ADCY7 UBE3D CEP43 EFCAB11 CDKL1 NFKB2 PHTF1 RPTN DOC2B ORAI2 FBXO36 CFAP36 H4C4 HUNK AFF1 PSENEN HK2 RUVBL1 RHOC IFTAP SERPINB7 CHSY3 PDK4 SPATA6L TMEM270 FILIP1 CIMIP2C IQCB1 CDC42EP2 ARRDC2 HBEGF TGFBRAP1 ULK4 PHF7 AP5B1 ABHD6 CD55 CFAP119 DHX40 TUBA1C CCDC74A TMC5 TP53AIP1 MLPH SAMD15 SANBR DRC11 SLC6A16 ALPL CC2D2A FDXR ANGPTL4 CNIH2 IFT81 ANKRD54 HDC HAGHL SAMHD1 PRKACB HOGA1 ASTN2 SLC2A6 DNAJA4 LRRC49 TCTN2 MOK LRRC8A CIMAP1B TRIM16 LHFPL2 PSIP1 TTC8 HNF4A TOGARAM1 ARHGAP6 IFT56 SAXO4 TTLL6 CRIP1 CEP83 PPP4R4 UBXN11 SPATA18 PFKP SLC16A5 MET FAM227A TBCEL ARX SPHK1 NME7 FGGY EDNRA LMO2 ACAT1 IFT52 S100A16 ZNF157 ZNF584 CKB PODXL CD44 KLRG2 SERPINB9 TST PLAUR SYTL3 KATNAL2 ITGAL EML1 ZC3HAV1L CBY1 LIPH ABCC2 TMEM67 BDH1 MROH6 LTBR WDR35 MAN2A1 SGSH CDK18 HPS1 BAALC P4HTM ZC2HC1C ANAPC4 ABCB11 MKS1 NCBP2L DOC2A UMODL1 BARX2 GLRB PLEKHG7 EVI5L CCDC121 SLC30A7 SKA3 HES6 FSIP1 MAP6 VNN2 DNAL4 TTC12 SLC22A4 IFT46 OSGIN1 RAET1L SLC39A14 SMYD2 RPP25 CCDC138 KIF27 GPR153 KIF21A SLFN13 CSTPP1 B9D1 ELF4 CRYBG1 EML6 ABCC4 CALU RSPH9 DRC2 RUVBL2 ADM2 SGO2 TMPRSS3 PLK4 COPRS TTC5 SLC3A2 EXTL2 DAB2 FAM47E TMEM17 GALNT5 C20orf96 TMEM184B CATSPERG LCA5L PYCR3 IFT70B CDK20 DNALI1 NF1 IFT140 GLB1L GPM6B TAF1B C12orf60 LZTFL1 CAPN14 ZNF599 GATM HS3ST2 HSPBP1 CFAP263 MAPKAPK3 TUBA1A CIBAR1 IRAG2 SYNGR2 NUDT1 DUOX2 H2BC18 ADAM8 SPATS1 ETV4 ELK3 SLAIN2 FAIM TUBB4B RFX3 IFT122 RELB KBTBD4 PCM1 PTGER2 GARS1 MAPK8IP1 KCNK6 NAV1 DNAAF2 TMEM218 DRC10 TEX30 B3GNT5 C9orf72 CPA4 DEUP1 WARS1 SACK1F ODF2L C2CD2L EPS8L3 C3orf52 WDR31 PLPP6 BTBD3 CLMN HRK GALNT6 HKDC1 SIDT1 ZNF440 WDPCP NAALADL2 CFAP206

Column: mmc3.xlsx-bulk_RNA-seq-gene_name
Caption: Supplementary Table 3
Genes (450): COMP RGS17 DRC10 B9D2 KIF27 TIMP1 IFT57 TMPRSS3 SLC2A6 AFF1 RFC3 NF1 BDH1 ANKZF1 FBXW9 ABCC2 GJB7 GLRB IPO11 UBXN11 C12orf60 CIMAP1B CAMTA2 HRK HK2 RPS6KA5 TMBIM1 B3GNT5 ZFP3 RHOC TMC5 SLC66A1 TUBA4A RUVBL1 RASSF2 CAPN14 TRIM16 ERCC6L BACE2 NPDC1 SLC6A16 NUDC ITGB6 UBE3D PTGER2 PRKACB IFT70A CERS4 CDK20 PROS1 PSD LY6G5C TTC5 TEX30 ETV4 PARM1 SLAIN2 ADGRA1 DNALI1 HKDC1 SAXO6 NSMF KATNAL2 CRIP1 BAALC ADCY7 UBAC1 RASL11B ADAM8 PHF7 TMEM67 CD44 KCNK6 DHX40 EPS8L3 TST ANTKMT HBEGF ALPL DRC8 LXN TAFA2 FAM47E MLPH IFT52 CALU IQCH CKB CDC20B CDS1 PLPP6 WARS1 SYNGR2 TTC21B IL33 HDC MOAP1 LDLRAD3 ANGPTL4 CC2D2A TMEM184B ZC2HC1C FAM8A1 CFAP263 TTLL6 DRC2 MYO1C KIF21A SPATA18 CAP2 TTC12 ZNF599 CDKL1 CIMIP2C LY6H IFT140 ASTN2 ODF2L A4GALT SYNE1 KLRG2 DNAAF4 NPHP1 WDR31 NBEA BBS12 P2RX4 RSPH10B PPP1R16A PFKP LZTFL1 TMEM231 C2CD2L KIF6 TBCEL NUDT1 ARX SEMA3B H2AC8 PDK4 GRIK2 MCAT TAF1B MROH6 CFAP119 SKA3 PACRGL C1QTNF1 TMEM107 IFT122 NRIP3 ACBD7 FSIP1 CPA4 ID3 SMYD2 CEP95 PPP4R4 LHFPL2 DOC2B SERPINB9 ABCD2 PLEKHG7 C5 HES4 CDK18 LRRC23 TP53AIP1 KLK7 NAALADL2 RSPH9 NME7 NAT14 FBXO36 FAM227B LCA5L HOGA1 GSTA1 CRACDL CLMN IFTAP TGFBRAP1 VAT1 SPATS1 TUBA1A H2BC18 SGO2 NEK6 SAMD15 HNF4A DOC2A WRAP53 ADM2 ARL13B XK IFT27 JHY MAP6 CCDC121 DTX3 THNSL1 P4HTM CHST9 CFAP206 ARHGAP6 S100A16 RRAD LRRC8A SANBR DEUP1 SLC39A14 HUNK MAFF TRPM4 RFX2 RRAS LIPH EFCAB11 SLC22A4 SLC30A7 SGSH DYNC2H1 ANAPC4 FGGY HES6 GPR153 EPPIN RFX3 LTBR CDC42EP2 EDNRA CYP39A1 SPATA6L PHTF1 PLAUR TMEM218 RASGEF1B TUSC3 TUBB4B KIF1C MET LGSN ZNF440 ABCB11 LIMK1 ULK4 DAB2 AK4 UMODL1 NAV1 IFT46 HS3ST2 ELF4 CA2 ERGIC1 SLFN13 FBXO11 CCP110 NCBP2L B9D1 LRRC37B LMO2 STXBP4 CERKL EVI5L DNAL4 VPS37B RNPEPL1 CYP1B1 ABHD6 CFAP36 SIDT1 ZNF491 SACK1F ITPRIPL2 TMEM17 MARVELD3 CHSY3 KCNH3 INTU CD55 IRX3 IRAG2 CCDC69 HSPH1 TCTN2 GLB1L ELK3 BTBD3 FBXW10 CIBAR1 FAIM SPATA7 BCAT1 PGBD4 EFCAB5 PLK4 ITGA5 TMC6 RUNX2 WDR54 IFT81 TOGARAM1 CLGN PSIP1 RELB IQCB1 KBTBD4 RUVBL2 MUC12 CCRL2 HAGHL DNAAF2 LPAR3 SERPINB7 ATG9B RPGRIP1L SUSD2 ANKRD42 CNIH2 KLHDC9 PRSS8 PODXL HPS1 GATM SLC16A5 LIN9 GALNT10 ZC3HAV1L CTSE ZNF584 MAPKAPK3 AZU1 IFT56 ORAI2 EPHA4 ARRDC2 IFT54 GPR135 DALRD3 MZF1 SAXO4 AP5B1 SMPD2 EML6 C20orf96 RBKS PCM1 EXTL2 PSENEN C9orf72 GRB10 HSPBP1 MAN2A1 CATSPERG MT3 LOXL4 TTC9B OSGIN1 CEP83 SAMHD1 PEA15 CATSPERT EFCAB7 TSGA10 SLC52A2 AKR1C4 TCTN1 CBY1 GALNT5 POLI TUBA1C BARX2 COPRS CXorf58 SH3RF2 ERO1A DRC11 FDXR CCDC138 FUZ LRRC49 SLC3A2 CLBA1 WFDC6 LRWD1 MOK DUOX2 TMEM270 RAET1L VNN2 ABCC4 ANKRD54 KIF3A IFT172 PCSK6 FUT3 H4C4 CD38 MXD1 LYRM7 CCDC74A BAG2 RPP25 PPOX STX2 CSTPP1 ZNF157 MAD2L1 FAM227A GALNT6 ZNF214 RPTN EML1 DNAH5 ANKMY1 C3orf52 OSBPL6 DNAJA4 PYCR3 E2F5 DNAL1 PKIG CCDC57 MOBP SPHK1 HEATR5A TBC1D8 LDLR RHPN1 TRIB3 PRDM1 MKS1 WDR35 GPM6B CEP43 SYTL3 ARHGAP40 FILIP1 TESK1 ACAT1 GPR83 ITGAL C5AR1 SHROOM1 NFKB2 TTC8 MAPK8IP1 WDPCP DMKN
